Paper: PMC3357192
Source: Rummagene, which extracts columns of genes from supplementary tables. Genes are given as human symbols even where the study used another organism, and not in the table's order.

Column: des072.nxml--Unnamed_0
Genes (5): APC, AR, CASP8, KISS1, PTPN6
